Paper: PMC10087102 (part 6 of 8)
Gene lists read by software from the paper's tables and supplementary files (Rummagene). Names were converted to human gene symbols, whatever the organism studied; row order is not kept.

Column: LSA-2023-02054_TableS3.xlsx-shDicer_p-adj_0_001_Up-gene_name
Genes (1558): RCAN2, PLEKHN1, PLXDC1, NTN4, PTGIS, SYT9, NRCAM, SLCO2A1, TLR3, VSTM2L, C1QL4, AGBL2, ABLIM1, ZBTB16, FHAD1, VLDLR, SLC16A14, THPO, PGM5, TMEM200C, CABP1, SCARA3, RNF128, MAP1LC3B2, IGFBP7, ABLIM3, CLEC2L, ACAA2, FOXB1, C12orf57, AGBL1, MAGI2, LBH, ZNF525, ZNF30, CD44, H2AJ, RYR1, ZNF583, ZNF91, ENTREP1, CDO1, MRO, IFNLR1, HSPG2, GNAL, TRPV6, CHD9NB, OSTN, RCOR2, EVX2, PDE7B, RUNX3, ZNF892, GJB2, FGD4, ZNF808, GRID2, PRSS23, MLH1, ADAMTS8, NT5E, COL4A6, NHS, DDX60, MEIOC, FBXO17, GCNT2, HES2, ZMAT3, CTNNBIP1, TRIM10, GAS2L2, GPR19, PLCL1, TFCP2L1, CIMIP5, FAM131B, GSDMB, LURAP1L, TMCC3, SH2D4B, STXBP6, RERG, PLXNA4, NRP2, GRHL1, SEMA3D, SRRM5, SLFN12L, PTCHD4, PSG4, GPR101, TNFRSF10D, DNAH17, GLYAT, FBXO2, LGR6, OVCH1, NLRP1, AKAP6, HMGCS1, PHLPP1, CITED2, EPB41L4A, KCNQ4, HMCN2, RASL10B, FEZF2, ARFGEF3, REELD1, ZNF45, TBC1D1, AKR7A3, NPR1, ZP3, PLEKHA7, GNG2, ABHD8, SETBP1, FREM1, PLXNA2, PRELID2, VAMP5, MTUS1, MSMP, ANKRD6, ACE, TFAP2E, MAL2, FOXN4, RGS7BP, FUT1, PLEKHF1, BARHL2, TFPI, TSHR, FAM149A, CYP4Z1, SOWAHC, CD247, NFIB, RGS6, DNAJC22, UACA, SH2D3A, ZNF875, CTTNBP2, NCKAP5, EPHA8, PEG10, CCN2, MANSC1, LDB3, MALT1, SLC40A1, CCDC149, TNFAIP8, RAB3B, NANOS3, CLDN1, MLPH, RAB27B, KHDC1, GABBR1, PCDH15, TMEM132B, TMEM154, LRFN1, IFI44, ARTN, KLRD1, GRM5, DUSP6, ZNF471, PRIMPOL, GSAP, EDA2R, MTCL1, EDARADD, JAG1, TRPV5, FBXO27, RASGRF2, TXLNB, PDE1B, ARMCX2, DYNC1I1, IGFBPL1, ALOX5, ITGA11, TSPYL2, SLC27A2, DSCAML1, COBL, ALOX12B, KLHL32, ZNF385B, SLFN11, MLKL, SNCAIP, BNC1, SVIL, CYS1, PARP8, KRT19, ADGRE5, BORCS5, ZNF185, C6orf141, MVP, RHOBTB3, RFTN1, ZNF730, SEL1L3, SEMA3B, SLC24A3, ZNF585B, PTPRM, STC1, SBSN, HS6ST3, PAPPA, AHR, ISG20, ENO3, CACNA2D3, FBN3, NFATC2, CAMK4, LINGO1, ANKRD31, SLC2A3, ZC2HC1C, PTPRD, EGFLAM, FTCDNL1, PTPRR, SELENBP1, ACOT1, FGL1, CA8, SOX5, ACSBG1, ADAM12, ATP8B1, HACD4, ZNF234, ADGRE2, DGKB, PLAC1, SLC30A10, DLX6, CCER2, PTPRZ1, IL20RA, IRF2BPL, LRP1B, CCDC175, C1QL3, TRABD2B, MTMR7, MAML3, PPP1R1A, SYT16, TMEM74, PALMD, FAM131C, ZNF813, STAC, POLI, PLEKHG1, ESRP2, PSMB9, WNT4, LYPD6B, ZNF501, KLHL14, FMNL1, GDNF, FSTL4, PPP1R36, KIRREL3, ITPR1, SCN2A, SLC45A1, SORBS1, ABCA8, CELF2, ENPP2, ENPP1, FAM163A, EDIL3, HOPX, SLC4A9, ZNF66, EDAR, ATP12A, CAMK1G, CTNNA3, PTPN20, IGDCC4, KCNK10, PLEKHG4B, SNCA, BSPRY, PLAAT3, KLLN, ANKRD18A, C3orf80, THSD4, ADAMTS1, WIPF3, TRPA1, MEX3C, CDK15, CLU, PSME1, ZFP14, MYO6, EFEMP1, SCARA5, IL12A, ETS1, RBP7, ZNF181, LRRK2, CFAP299, SLC16A7, ZNF331, CTSZ, PRTG, C2orf72, KAZN, GREM2, DEGS2, GRIN2B, TSLP, SPOCK1, LNX1, DUSP4, SYBU, KCNJ8, INPP5D, ZSCAN18, TRERF1, ACVRL1, ASXL3, MAML2, LRFN2, SLC9A7, RBFOX1, ARSJ, CYP4V2, RFX6, FAT4, EFNA5, PIK3R5, ZNF829, ZNF283, OTOGL, KIAA1217, ESYT3, TICAM1, EPPK1, SYNPO, ME3, GLYATL2, MYH15, TRIB1, TNFRSF10B, SLFN12, CALCRL, SLC4A10, CACNA1G, PSMD5, PAX9, PDGFRL, NTM, PHLDA3, CDCP1, ZNF540, LAMP3, GPM6B, AVPR1B, CRABP1, CPA6, DHRS2, GLIS1, ABI3BP, MOXD1, TP53INP1, DDR1, CAST, JUP, MARCHF10, ERG, COL20A1, WNT7B, ZBTB7C, SLFN5, MAST4, PRDM13, GRIK5, PKIB, EPCAM, VCAN, PPL, PRRX2, ZNF302, SCGB2B2, GOLT1A, ZNF461, ENTREP2, SLC6A12, TLR5, INSC, SGPP2, TMEM132E, BTBD16, MANSC4, SLC35F4, ENPP6, SLC14A2, EGF, TMEM178A, TGFA, SLC28A3, SLC5A8, ARAP3, CSMD2, PDE1A, REEP2, ST8SIA2, TMEM163, TMBIM1, TLX1, MYOM1, GRIN2C, GARIN1B, KCNH2, CARF, MSC, ZNF354C, ZNF438, KCNJ5, MEGF11, SLC25A48, STUM, SP7, TAC3, NPPC, GPR173, VDR, SLC6A13, PDE6G, OSBPL10, THBS1, ZNF157, SERTAD1, IGFBP5, KBTBD11, GUCY1A2, PLPP2, MAPK4, CHSY3, TTC23L, ENC1, BMF, TP53INP2, CFAP53, AOAH, STRC, LOX, LYPD1, SEMA6B, MBP, NMNAT3, ERVMER34-1, RASSF5, TP53TG5, ABCD2, ITGB8, DGLUCY, PRKG1, RPH3AL, AHNAK2, MEF2C, AKR7L, SP140, ADRB2, COL26A1, MAPK13, VSTM2B, ITGA4, PADI2, PLEKHD1, CCN5, ADAM21, NRG3, ZNF93, SLC10A4, KLHL15, CHRDL1, GOLGA8N, CXXC4, MAOA, CA2, TMEM229B, PAPSS2, WNT16, HPGD, CRYL1, ZNF227, SCN9A, TTC34, CAMK2B, IL15, TMEM200B, DTX4, ALOXE3, CADPS2, SLC19A3, GK, FAAH, FGF1, C19orf18, ABCA10, ALDH1A2, CARMIL3, ZNF226, BASP1, MPP7, RGS3, WIF1, KCND1, SHROOM4, NKAIN2, POU2AF1, HMGCLL1, SEMA3A, CABCOCO1, SP5, MICOS10, ABCA6, ZNF582, ABCB1, SLC38A11, PCSK2, SCD5, LRRK1, GARRE1, CSRP1, STING1, MYO5B, SFXN3, CCT6B, ZNF573, AMPD3, C6orf132, SELENON, WNT3A, ZNF578, ZNF225, RASSF6, ZNF221, STMND1, CLMP, GPR37, GLYATL1, SUSD4, DACT1, CCDC80, ZNF383, PDE4D, ICA1, CFAP74, CCN3, INAVA, MDFIC, ZNF558, IFI6, MARVELD3, LPP, SPMAP2L, GPR85, LONRF3, PDE10A, NT5M, ZNF726, ZNF804A, PIGV, PDE2A, KATNAL2, GPRC5A, STK32A, LAMA4, ZNF284, VGLL3, TRIB2, PAX7, CD24, TRIM15, BMPR1B, VWA5B2, CASP10, GNG4, EXD1, STRA6, SPTSSB, RAB38, CYP2S1, DCLK1, RHOBTB1, DCLK3, RAD21L1, ADAMTSL3, GSTO2, TOX3, SP110, TRIM7, GALC, SACK1H, SCNN1A, C1QTNF1, ETV5, PDE4B, NKX2-8, GRB7, APLN, LOC105379199, NOX4, KRT8, KLHDC9, ZIK1, KCNH3, AFF2, CHRD, ATF5, FAAH2, QPCT, SAMD4A, PKIA, SQOR, ETV1, DCHS2, ELOVL7, NEDD4L, STAT4, SLC27A6, VAT1L, DNER, NECAB1, GALNT5, CATSPERG, ENTPD1, LOXHD1, SEMA6D, ERBB3, MYD88, LSAMP, FAM167A, TNFRSF11A, H4C12, LIPG, AVIL, DPY19L2, CDK18, KCNIP4, DNAH5, PCP4, TBXT, ELAVL4, COL28A1, ABHD1, SGCE, FES, FKBP9, KCNJ2, IKZF3, RBP5, ACADL, PTGER2, LGI2, SIDT1, HHAT, PIK3AP1, GPA33, CSTL1, CCDC177, KCNS3, SYNPO2, PATL2, CR2, PGR, C1orf87, EFHB, NABP1, IP6K3, GFRA2, ZNF667, CLVS2, LRRC7, RASSF9, ZNF718, CLUL1, SRCIN1, CCBE1, RGS16, TEC, PARP14, UNC5C, MAP2K5, ANO4, ARMC12, RBMS3, ZNF595, PARM1, FCGBP, TRNP1, BCAR3, ZNF860, HLA-DRB1, BHLHA15, MELTF, PCED1B, ALPP, CPED1, TCF4, LRP2, DNAH2, MEGF6, TRIM54, NXPH2, COL4A5, ATP8B4, CR1L, RAPGEF3, OTOG, RSPO2, FLT3, IGF2BP2, SLC60A1, IQCN, LRFN3, NPNT, ZAR1, TRANK1, PLXNC1, FBXO44, RNF213, C1orf115, ARAP2, SCN1A, FAM20A, EPHA4, ZNF155, ERBB4, BTN3A3, ULK2, CD274, DOC2B, SEMA3E, SLC26A4, SYT14, LMOD1, ECHDC2, PLP2, EPHA2, FIGNL2, EPHA10, PODXL, IRF4, TTC39A, ZNF510, ACTA2, PPM1H, ANKK1, SNX19, ECH1, VWF, HTR7, ACOXL, CCNI2, RUNX2, SIPA1L2, ANPEP, GJB7, FLRT2, MAP4K1, PJVK, DLGAP2, KRT15, ATOH8, TTLL6, SLC4A4, C2CD4A, PLEK2, VWDE, PRDM8, ACTL8, GLIS3, PAMR1, PLB1, NLGN1, SELENOP, KRT18, THNSL2, SCUBE1, ANKS1B, TBX4, KCTD8, ZNF527, VWA2, NIPAL4, MASP2, SLC48A1, CCND1, CATSPERB, HLA-DQB1, FGF12, HDAC9, LRP3, C1R, NR2E3, COCH, CLCNKB, DRAXIN, BCHE, CKMT2, ZNF792, CROCC, CLDN3, GUCY2D, PLK2, ATP8A2, MCF2L2, ANOS1, CASP8, ZNF565, EHHADH, NPAS3, KAZALD1, FMN2, P2RX7, MARVELD2, S1PR1, GALNT3, KEL, PRLR, FILIP1, HRH1, ZNF682, PDE8B, DMRT3, RETREG1, NAV1, KIAA2012, ZNF559-ZNF177, ZNF550, AGRN, SPINT1, LOC102724652, FAT3, CMKLR2, LHFPL3, KCNMA1, MYO10, RAI2, LGR5, ZNF260, TMEM72, ROR2, PMAIP1, ATP2C2, GALNT6, PDPN, ZNF224, PPP1R14C, SEZ6L, ZNF790, PROX1, INHA, NREP, FRMD5, GLDN, COL21A1, PDZRN4, CA12, SMIM36, LMNTD1, GMPR, GFRA1, CSRNP3, MYBPHL, SPTB, FGFBP1, NYNRIN, RGS2, RIMS1, RFFL, IRF5, APCDD1, LSR, APBA1, MYRIP, BTBD19, FGF9, VAV1, ARHGEF10L, CAPN8, TACR1, DRC5, RND1, ZCCHC2, FOXA1, TXK, KCNK6, INSYN2B, ANGPT1, RPSA2, CPNE7, PHACTR1, PLBD1, ZNF528, GRB14, CHRNB4, SSUH2, QRFPR, OR13A1, OLFM2, PKP2, SH3RF2, CNTN1, C14orf39, RCN3, LMCD1, MYH7B, KIAA0319, MLLT11, KCNK2, PCK1, GADL1, BLNK, GATA6, LRRC75A, GHR, COL8A1, STEAP2, H2AC8, FAM111B, PPP1R1C, NR3C2, CCDC9B, MLXIPL, INPP4B, CCDC68, BATF3, HOXD1, SLFN13, PRR16, EPHA7, HID1, TLE6, PARD3B, NTF3, SKAP1, TRIM46, S100Z, GRIA3, ANXA4, ANTXR2, NOX5, SLC44A5, CPNE4, LGALS8, B3GALT5, GPM6A, RDH16, PRICKLE2, TTC6, BEX1, DHRS3, SNAP25, LHFPL4, DMRT1, NPC1L1, PIWIL4, DOCK10, MB21D2, SLC1A1, UNC80, CCDC141, TUBB8, ZDHHC19, RASGRP1, ZNF233, P3H2, SPAG6, CLCN5, CDH20, NIBAN1, ADGRG2, SHC4, ITGA2, DPYD, ENPP3, PATJ, RINL, SNTB1, KITLG, CYP4X1, SLIT3, PLEKHA2, PACSIN1, ABCB4, CDA, PDE11A, TJP3, ELAPOR2, SIL1, LAMB1, HTR6, HSBP1L1, PGF, FBXL14, RPS27L, GRIP1, PPEF1, MAN1C1, ATP6V1C2, TESMIN, MGMT, NDST4, SYCE2, KLHL3, LCN12, PRKCH, NAALAD2, FAM221A, SLC7A8, NTMT2, CDC42BPG, VAMP8, ZNF793, SORBS2, GAREM2, ELMO1, LHX8, PARP12, SAT1, CACNB1, PLAAT1, SPMIP2, JCAD, OR2J3, SLC22A3, MMP28, ZNF253, CBR3, MAP7, SLC30A3, COL12A1, AP1S2, PROCR, SACK1B, ACVR1C, RYR2, EFCAB13, GEM, IFIH1, CFAP300, RNF122, TMCO4, LRRC8D, SCIN, RUFY4, TTC9, ZNF300, PROM2, DERA, IFI44L, CDK6, JAM2, DRAM1, GRHL3, ULBP1, STYK1, AQP6, SNX22, SFRP4, BEST1, FANCF, CCDC169-SOHLH2, MYOM2, SLC25A21, MYB, TPD52L1, SDC1, KCNH1, EPDR1, DEPP1, MYO1H, AKAP19, ZNF610, OCIAD2, HPSE2, STK31, ANKRD24, ARHGEF5, TMEM130, MFSD6, EGLN3, DCDC2, RASGRP3, ZNF568, KCNJ3, LIF, ZNF608, NME5, SLCO3A1, SOWAHB, STARD4, MAP3K10, FAIM2, CCDC33, ZNF254, GRAMD2A, BCL11B, POU6F2, TNXB, ZNF382, EPB41L3, FMN1, PPP2R2B, MMP15, C1RL, ACP3, IKZF2, DDX60L, CLSTN2, ZNF586, PTCHD1, LIPH, DNAJC5G, SLC44A3, DLX4, NAV2, ZNF329, ZFP30, MAT1A, CAPN13, ASTN1, SUSD3, DPP4, STAT5A, TUBG2, OSR1, CCDC88C, SPTLC3, ZNF347, ZNF420, CEBPA, SHROOM3, CYFIP2, PTPRB, OTULINL, ADM, PINK1, ZNF567, ADRA1B, ZNF570, VAX1, WNT7A, ARHGEF37, RGS7, OSMR, IGSF10, BTG2, MLH3, AOC3, GPR39, COL14A1, OVOL2, HMCN1, ZNF814, KLKB1, DMD, HEATR4, CAV1, TMEM63C, EPHA6, SIM1, ZNF467, KCNMB3, GPC3, CYRIA, ZNF43, SLC8A1, SVOPL, TBC1D5, DOK6, POU2AF3, TMTC2, MCTP2, ERAP2, FGF13, RNF144B, TMEM100, ZNF529, RAX, PAX2, LHX4, ESRP1, LIFR, SLC24A2, CERKL, CCM2L, ZNF235, KLHDC8A, PCDH7, ZNF780B, DPYSL3, NR5A2, THSD7A, LGALS9, HLA-DPB1, NR3C1, RNF175, CDKN1A, CARD6, DAPK2, PRSS16, SV2B, STAC3, APH1B, FGF5, ZFP82, MPZL2, RIC3, PRUNE2, WWC3, IMMP2L, PGCKA1, ARHGAP23, LTBP2, PRSS12, NFAM1, MX1, RNF180, ADAMTS18, MAP2, NELL2, TRABD2A, OXTR, C1QTNF2, SYTL1, RIOX1, DUSP5, CREG2, ZNF607, RBM24, TDRP, RIMS2, PPFIA2, ZNF569, LHFPL1, CRYBG2, MBLAC1, AARD, SLC16A6, ZNF426, CPQ, SYNM, NCMAP, HSPA2, TNS2, HAND2, SORCS1, CYP2C18, PRR36, NOS1, FAXDC2, KIF19, PLK3, TWIST1, NEDD9, FAM111A, ZNF850, ADAMTS19, OPCML, EBF2, CGNL1, CRIP3, TTN, PAK5, EPM2AIP1, RASAL1, BAALC, ARHGAP33, NTRK3, ZNF418, BRINP2, ST6GALNAC5, LYSMD2, FBXO6, UQCRFS1, ACSM3, FRMPD1, FST, GLRX, BIRC3, ZNF883, LRP10, ZNF571, H2BC8, CD163L1, KPNA7, P4HTM, EGR1, HS3ST1, SLC18A2, ZNF85, WNT3, LDLRAD4, CD36, PDGFD, MFAP2, ZNF256, VWA5B1, FRMPD2, ZFP28, UBE2L6, LGALS3, FA2H, STARD6, DMRTA1, SULT1C2, PPP1R9A, TNC, BTG4, COL19A1, HLA-DPA1, ARHGEF16, NUDT19, NWD2, ADORA1, CCDC192, HAMP, EPHA3, SHISA2, PCP4L1, RERE, ADAMTS16, JAKMIP2, ZFP36, TGM2, BIK, NEFL, ARHGEF28, ACBD4, NCKAP1L, B3GALT1, FAM13C, CYP46A1, WNT5B, HTR1D, TRIM58, ABCA4, VEPH1, ZNF385A, ZNF671, ADGRG6, COL4A4, H6PD, CDH3, GNG11, ANKRD34B, ZNF160, ETV7, CAV2, ATG10, CD8A, WNT8B, HHIP, ZNF404, L3MBTL4, NLRC5, TMPRSS2, NAV3, RNF152, XKRX, ZNF549, SOX30, SMIM3, ZNF141, TRPC4, MAP6, ANXA3, TSPAN8, COL4A3, PAQR9, SPINT2, ST14, HS3ST5, MCC, IL18RAP, PTPN6, OLFML2B, PTGR1, CLIC5, NLRP11, CHMP4C, MKRN3, CYGB, ECHDC3, GREM1, SMTNL2, SH3GL2, PTPRK, RNLS, SNAI1, RARB, DTNA, MUC19, ZNF20, NCOA7, MET, SAMD9, CXCL16, PLEKHA6, COL25A1, CGA, FRMPD4, JADE2, ZNF230, PNMA2, NFATC4, KCNB2, KCNK1, ELL2, WDR86, SEMA5B, NPR2, VSNL1, BMP2, DGKG, GSTT2B, TRPM3, CCDC3, ST8SIA4, CHST9, CAPN14, ATP2B3, FEZF1, LHX9, PPARGC1A, PAPPA2, ARMC3, NRG2, LCP1, CGREF1, ANXA9, C2CD2, FAS, C1GALT1C1L, ZNF711, C1orf226, SLC15A1, POU2F3, UPP2, SCN3A, CORO2B, EPHA5, COLEC10, MGST1, NOL4, PAQR5, GRM3, GRAMD2B, CRYBG1, GRIK3, PRRT3, DMKN, ST6GALNAC2, SPATA20, FAXC, NEURL1, ZNF25, RPGRIP1, H3C7, PLEKHG2, IGSF5, CCDC178, PIEZO2, RARG, GALNT14, HK3, BMP3, LYPD5, PLD1, DNAI3, B3GNT5, MCTP1, DLC1, ADCY7, CADPS, KIAA0040, CNIH3, SCN4B, ARHGAP28, CNGA1, ZBTB20, GPRIN3, SLC9C2, ZNF345, REC8, DNAJC15, OTOF, TES, TM6SF1, ENPEP, PLD5, PDK4, AQP4, CALCR, CNNM1, FXYD5, ITGA6, PAPLN, ABCA9, ZKSCAN7, GATA3, GALNT10, CCDC110, SLCO4C1, GAS2, CYP3A5, ANKRD29, USH1G, B3GAT1, FOSL1, NRG4, LIMCH1, CDH1, SRGAP3, ISM2, LGALS3BP, NALCN, TGFB3, CA4, CALHM5, TC2N, HYDIN, ZNF566, BCO1, ZNF880, RGS9

Column: LSA-2023-02054_TableS3.xlsx-shDicer_p-adj_0_001_Down-gene_id
Genes (696): LAMA2, RASIP1, SERPINB9, HVCN1, STAT6, MTERF4, GNA14, S1PR3, MAGEE1, CDH12, BCOR, RBM4B, MDGA2, BRF2, DNAJC8, DENND1C, COL2A1, METTL24, XCL1, EIF5A2, EPS8L1, CADM2, ZNF19, ZNF124, NUDT11, KLRG2, LHX6, MRPL34, EFCAB12, NICOL1, SCN4A, CXCL12, VILL, MSH4, KCNC3, SLC52A2, KLHL4, SHROOM2, NDUFC2-KCTD14, ALKAL2, ATP6V1G1, EHD2, CPNE2, SLC25A43, SNX32, UNC5D, DTX1, DACH2, THOC3, HOXA2, CCDC116, TINCR, GABRB3, PAX1, RRAGA, CDC14B, GMPPB, ATP6V1C1, PUDP, ISOC2, WASHC5, NXPH1, SCART1, HDX, CILP2, RFPL2, STK32B, APEX2, GRM4, FBXL6, ZNF778, BARX1, RBIS, DKK2, SPTLC1, C6orf118, FAM110C, MECR, SPATC1L, E2F8, CTU2, SV2C, PER2, TXLNA, POMK, TSLIG1, CBS, CHRNA4, INAFM1, PLAGL1, C9orf153, NAPSA, FLRT1, TONSL, INSYN2A, DNAAF3, RRAGB, NOVA1, IQCC, RAB40AL, F13B, SCARF2, TM2D2, NPIPB6, UNCX, SSRP1, CCDC88B, VPS11, HTR2C, GPC1, LYG1, ZFX, USP51, ZNF367, SLC38A7, SFRP1, SUMO3, SLC6A17, TMEM39B, SLC25A53, GIPR, PLIN2, GATA5, IBA57, NKAIN1, CCZ1B, ST8SIA1, BRMS1, TOM1, CCDC86, TBC1D32, CPS1, KCNK15, SS18L1, DNM1, AANAT, MFSD12, CNTN4, COL27A1, PCBP3, DRICH1, FTL, H2BC17, ITPRIPL1, CD40, PYCR1, CT55, DNAJC5, SPRY3, TFB2M, CRMP1, PUS3, ZNF768, TCIRG1, MEI4, AMDHD2, TOMM40, DUSP9, MORN4, SNX5, TRIM17, GRM7, TRO, TBL3, PI15, TPH1, SOX8, FGD5, ADGRL3, NR1H3, CCDC102A, IGFBP4, RGS17, ALG1, TST, MAP1A, SLC68A1, SLITRK5, LOC102724159, MAJIN, ABCC11, HNF4G, WDR24, RABEP2, RCC1, RPS6, TGDS, PTPN5, CHTF18, PDLIM4, KLF12, EMILIN2, DIS3, CTSF, TMEM250, SLC5A11, CCDC9, ZNF28, ZNF503, ODF2, H3C1, LAMP1, RNF185, PEF1, DOLPP1, LOC400499, MCF2, EPSTI1, TMEM220, CASQ2, TMEM200A, TSPAN4, ESF1, H1-0, TMEM179, RRP9, ANP32B, STEEP1, MAGEL2, ABCG8, PAM16, PHKG2, CLCN7, TUBA8, SWI5, GDF10, GPX3, HAND1, RCBTB2, ITGA8, TRADD, PPP1R7, ARMCX6, PLEKHA4, KCNQ3, U2SURP, VIM, SLC6A1, NINJ2, SH3PXD2A, PCDH9, AMOT, TSC22D3, ZBTB3, SNTG2, CCDC170, LOC102724023, ZNF79, ZNF114, MAP7D2, DNAH10, NEK10, PPFIA3, FGF17, HDHD5, TFIP11, RECQL4, ADGRD2, MYH14, SLC27A4, SLC38A3, CRY1, MPPED1, TNFRSF12A, FSIP2, PNMA8A, MARK2, PDCL, MZT1, H3C12, ZNF579, SIRAL1, PTOV1, ST6GAL2, DSTN, SLC5A12, IL1RAPL2, PDE3A, CASS4, FUOM, NAP1L2, INA, UCHL3, TAF12, LRRC32, FOLH1, GSTM4, H1-3, HOXC10, LRRC39, KCNH5, TMEM184B, SP9, PPP1CA, GALNTL6, DNAAF11, CSKMT, TAF6L, DCDC1, TRMO, ACAN, LRRCC1, PCDH19, DDX17, SAMD3, OLFM1, DNAH8, CCNF, NAPA, SLCO6A1, CNN2, ADGRA1, GHRHR, POLR3F, RUBCNL, LOC102724560, NDUFA10, LDB2, MOSPD1, ZNF24, UQCC5, BDH1, KCNQ2, STIP1, PRPF4, ZNF783, SNAI2, FOXF1, PHYHD1, EN2, C22orf23, CPAMD8, INTS5, PPP1R14A, MEN1, C8orf82, CFAP77, PTAFR, RIN2, STS, PSMB7, SLC22A31, OTX2, MYCBP2, RPP25, BCL2L12, CDK20, ULBP2, B4GALNT1, ATXN1L, U2AF1, MAGED2, RPUSD1, PBLD, PM20D1, PAQR4, CTSH, FNDC1, ADARB2, SMPD3, MRPL14, SPOCK3, PLTP, ARL10, ARHGAP40, SLC7A5, BEX4, OPA3, BBLN, PXDN, NQO1, DPYSL4, DNASE1L2, LBX2, DTYMK, GSTM2, PIBF1, ZIC2, RPL12, ABITRAM, TRUB2, GALNT8, RAMP1, BORA, MGAT3, YARS1, KLF5, ELFN1, C1orf185, BRINP3, KLC3, PRTFDC1, IFT172, FGFR3, PGBD2, DRC8, ODAD3, PPP6C, GNPTG, STK25, B9D2, ESS2, DOK5, UQCR10, FLNC, ZFTA, WASHC2A, MMP16, ZIC5, AZIN2, ATP6V0D1, GYPC, GPR50, FOXL2NB, ATG4B, DNAH11, GYG2, RASGRF1, CCDC157, FRRS1L, MAPK15, SIX2, WNT6, DNAJB13, SET, SP140L, MORN2, GAS1, TPP1, MAOB, DECR1, TCEAL9, PRKX, C16orf96, CDH23, SLC35B2, CDCA5, TMEM47, GPC5, ESRRG, COL5A1, COMMD9, NKAIN3, HSCB, WASHC2C, DYNC2I2, FTCD, FBXL16, ABHD3, TBC1D13, PPP1R12C, WNK3, ABCG5, SMOC2, AGMAT, ZNF469, RIPK1, TEDC2, PMEPA1, GPR180, KLF11, GOLGA2, ADAMTS12, LOC124903233, HMG20B, SLC39A4, ZNF717, ADCYAP1R1, PCYT1B, PUF60, NOL3, CYP2E1, CERS3, ZBTB6, CACNG8, RAPSN, FZD10, UTS2R, BCL6B, PANX2, COQ4, SYT1, ONECUT1, NUDT10, PC, DLK2, MRPL50, RAB3C, RSPH4A, BEX2, WNK2, CCDC117, FBXL7, SMARCB1, SPMIP8, TRAPPC2L, BIN1, ZNF70, ZBTB43, CLEC4F, BMPER, ARMCX5-GPRASP2, RNF26, ZNF701, HCFC1, HDAC1, F2, GINS4, TMEM114, AQP7B, CD70, CD207, ESPNL, NKAIN4, RPUSD4, ZNF442, PCDH10, SLC13A3, SLC16A5, TRIM71, MN1, NMRAL1, CRACR2A, ARL17B, FANK1, ZNF324, TRIM28, ARL4C, RIMBP2, ZNF83, HCCS, TAF1C, FKRP, URM1, TRIM62, STEAP1B, FBXW2, KIF9, NUP188, CHST2, LRFN5, TRPV4, GDAP1, CTXND1, CTF1, GPR143, ARHGAP25, KCNT2, AP5Z1, PCDH17, ALKAL1, ZBTB46, ARMCX3, CAV3, PHACTR3, DMC1, KCNC1, GSG1L, C5, LRRIQ3, ZIC3, SYNE1, HNRNPH2, POLR1G, HOXC11, SGF29, ATG2A, SALL4, GDF6, SERPINF1, NPM2, NDFIP2, DRC3, MFSD1, NIPSNAP3A, CELF4, CALHM2, RPS2, GALNS, POLD1, KHDRBS1, COPS9, CACNA1H, OBI1, ZC3HAV1L, SPDYC, RUNX1T1, AP2A1, SPINK5, JPH1, NEFM, GIPC3, DMRTA2, MRPL48, IL4I1, TULP2, CIZ1, RBM26, SLC2A10, CRISPLD1, PWWP3B, MXD3, ZSCAN22, CREB3L1, TMEM64, ACSS3, KCNJ6, SSPN, C3orf18, CSTF2, NTNG1, NLRP14, GINS2, GSTP1, FBLN2, MYL3, KCNJ15, HSPH1, ADAM32, WDR90, GABRE, PACRG, AP2S1, MAPK8IP1, EIF3I, COMMD6, NCAM2, CSNK1E, GRIN2D, CYP7B1, ICAM5, ZC3H12D, SLC1A6, KDELR3, TPD52L2, NCBP1, CDH4, CTNND2, NXNL2, SYNDIG1, XRN2, KY, DUSP2, TPRG1, PER1, RBBP4, NAP1L3, SPA17, RORB, ECEL1, PASK, PARVB, BAIAP3, NAGPA, SPARC, DBP, ATP6V1H, HAAO, ARHGEF33, KCTD5, PTP4A2, NHLH2, CNTN3, SNN, SEC61B, SH3BP5L, MAFG, PUM1, IQSEC3, ZNF22, TSC2, SORCS2, MIGA2, NXT1, TLE4, SRSF4, RET, RCBTB1, SYT11, IRF3, ZMAT4, FBXL3, SLC12A8, ZNF572, ZNF532, GABBR2, SLC7A3, SPIN3, ABCA1, CHRNA3, RIPK2, E2F5, THOC6, UTP23, IL12RB2, CRY2

Column: LSA-2023-02054_TableS3.xlsx-shDicer_p-adj_0_001_Down-gene_name
Genes (698): PLIN2, CHST2, PSMB7, U2AF1, PDLIM4, DNAH8, FTCD, TCIRG1, LRRCC1, CYP7B1, RFPL2, PLTP, TMEM47, ABITRAM, ADAMTS12, TAF6L, CD207, TLE4, GALNS, STS, LOC102724560, DSTN, PXDN, ZBTB46, LHX6, TGDS, KCNH5, GSTM4, FRRS1L, NCBP1, OTX2, RPUSD1, BCL6B, SPDYC, CILP2, CTSH, GMPPB, LYG1, KLRG2, CSNK1E, NMRAL1, VILL, FAM110C, MTCL3, CRY2, NUP188, C5, RSPH4A, XRN2, PUF60, NPM2, MAGEL2, PDCL, TOM1, MZT1, ADGRL3, WNK2, NHLH2, PPFIA3, CELF4, ZNF532, MTERF4, ADGRD2, ESF1, ST6GAL2, KLF5, ARMCX3, CACNG8, STK32B, PTPN5, CACNA1H, ZNF442, CPAMD8, MDGA2, DMRTA2, BRINP3, SLC6A1, FGFR3, RCBTB1, URM1, TRUB2, SCART1, C6orf118, PAX1, NICOL1, H1-3, POMK, SLC16A5, SP140L, CIZ1, HNRNPH2, DNASE1L2, CRISPLD1, ABCG5, ZNF778, FZD10, SLC25A53, DUSP2, SLC2A10, MYCBP2, MFSD12, CCDC88B, PC, CCDC102A, GABRB3, HSPH1, EPSTI1, TMEM184B, LBX2, PCDH10, ZBTB6, C9orf153, CCNF, NKAIN4, TMEM179, FNDC1, TMEM250, RPS6, RAB3C, WNT6, SPINK5, ZNF79, GSG1L, MECR, IL12RB2, ADARB2, PBLD, CDCA5, MRPL48, LDB2, NQO1, PRTFDC1, TRAPPC2L, TSLIG1, PM20D1, SNN, TSPAN4, FLNC, ZIC2, ATP6V1G1, NXT1, F2, SPA17, HDHD5, NDUFA10, ZSCAN22, BORA, SLCO6A1, LAMP1, CSKMT, VIM, GABBR2, SPARC, NUDT10, TPH1, PHYHD1, KCNJ15, CD40, ARHGEF33, CERS3, GAS1, ITPRIPL1, BARX1, POLR1G, KCNQ3, KCNQ2, SERPINB9, CSTF2, NAPSA, DUSP9, NAPA, PCYT1B, U2SURP, WDR90, PWWP3B, ARL17B, ABHD3, ATG2A, AP2S1, ALG1, ZNF114, GRIN2D, PASK, FOXL2NB, COL5A1, DIS3, RRAGA, EPS8L1, TMEM64, CCDC116, RRAGB, TBC1D32, CCDC157, ZNF717, ZNF19, NDFIP2, RUBCNL, MN1, CTF1, IBA57, TPD52L2, C8orf82, HSCB, MORN2, GPR50, BAIAP3, SET, NOVA1, OLFM1, KDELR3, SSPN, HDAC1, ZFTA, MAGEE1, SCARF2, DCDC1, RASIP1, CDK20, RBBP4, EMILIN2, JPH1, PTAFR, BRF2, MXD3, ZC3H12D, BEX4, CREB3L1, RECQL4, RAMP1, PUM1, DNAJC8, COL27A1, ZNF469, POLD1, MIGA2, KCNT2, ARMCX5-GPRASP2, INA, ZNF783, UQCR10, SLC1A6, ZNF28, SH3PXD2A, DNAH10, GNPTG, TULP2, TM2D2, SLC5A12, PPP1R14A, NTNG1, UNC5D, DKK2, ARHGAP40, ONECUT1, SSRP1, WASHC2A, DACH2, GDAP1, SLC7A3, LOC400499, KCNK15, RGS17, RCC1, AP5Z1, LRRC32, SV2C, CYP2E1, PMEPA1, NOL3, CRMP1, PCDH17, DBP, RORB, GOLGA2, CHRNA3, WASHC2C, TMEM220, SORCS2, FGD5, AMOT, RNF185, ADAM32, SCN4A, DNAH11, SLC12A8, ARHGAP25, HOXC11, PUDP, CHRNA4, NIPSNAP3A, SLC27A4, HDX, CNN2, NCAM2, TMEM114, ECEL1, CADM2, TRIM28, TMEM39B, ZNF572, MAJIN, HMG20B, RRP9, SIX2, SGF29, AP2A1, ZBTB3, DENND1C, NXPH1, PRKX, S1PR3, EIF5A2, SUMO3, ESS2, FBLN2, DLK2, ODF2, AZIN2, TRIM17, NKAIN3, ZBTB43, CASQ2, DPYSL4, FBXL6, PPP1R12C, PPP1R7, SYT1, DNAJB13, NAP1L2, FBXL7, FUOM, SLC25A43, CRACR2A, GYPC, WNK3, TRIM71, CDH4, HAAO, MAPK8IP1, SYT11, KIF9, MEN1, SPMIP8, COPS9, CASS4, STAT6, B9D2, TUBA8, BDH1, ALKAL2, ZNF83, MYL3, VPS11, INTS5, ACAN, FSIP2, MEI4, TPP1, SEC61B, LRFN5, GRM7, BEX2, DDX17, PDE3A, SFRP1, CLEC4F, BCL2L12, GABRE, BIN1, IL4I1, MCF2, UTS2R, LOC102724023, ZC3HAV1L, NEFM, GDF10, FLRT1, MRPL34, DRICH1, PCDH9, TRO, CHTF18, DNAJC5, H1-0, CDH23, KY, PPP6C, DNM1, MRPL50, SMOC2, UNCX, CT55, F13B, MGAT3, THOC6, GATA5, ULBP2, WDR24, SWI5, IFT172, TRPV4, DTX1, CCDC117, CNTN4, SNTG2, KCNC3, NUDT11, CXCL12, H3C12, AGMAT, SOX8, NR1H3, TXLNA, NEK10, ZMAT4, SH3BP5L, PGBD2, TBL3, TAF12, GALNT8, FANK1, DTYMK, KHDRBS1, GIPR, ZNF324, BCOR, ARMCX6, SLC22A31, TPRG1, HOXC10, TRMO, SLC13A3, NPIPB6, NDUFC2-KCTD14, ZNF701, DMC1, ABCC11, CDH12, CNTN3, MOSPD1, CLCN7, ATP6V1H, RPS2, ALKAL1, FBXL3, INSYN2A, LOC124903233, KLC3, GALNTL6, COL2A1, MAPK15, PNMA8A, B4GALNT1, RPUSD4, LAMA2, TST, SPIN3, GDF6, PPP1CA, AMDHD2, MAP7D2, TSC2, ATG4B, PRPF4, PER1, SALL4, MPPED1, ZIC3, HOXA2, ADGRA1, XCL1, RBIS, SIRAL1, ELFN1, RNF26, HAND1, CTU2, BMPER, SLC35B2, FKRP, E2F8, PCBP3, MSH4, SHROOM2, ATP6V1C1, CCZ1B, HTR2C, ANP32B, HCFC1, KLHL4, LRRIQ3, GRM4, NAP1L3, MRPL14, AANAT, CPNE2, TFIP11, CALHM2, PIBF1, GPR143, MFSD1, ZNF70, GNA14, E2F5, MMP16, PAQR4, RASGRF1, HVCN1, C16orf96, FTL, FBXL16, TRIM62, PHACTR3, GYG2, MAOB, ST8SIA1, KLF11, ESPNL, TAF1C, PTP4A2, MORN4, WASHC5, OPA3, H3C1, FOXF1, SPATC1L, ZNF768, MARK2, GPC5, ATP6V0D1, STEEP1, ICAM5, RPP25, BRMS1, MAGED2, SLC38A3, SLC6A17, ZFX, RBM4B, DECR1, DRC8, USP51, SLC39A4, TINCR, NXNL2, SMPD3, DOLPP1, PLEKHA4, GSTP1, COQ4, ARL10, C3orf18, ITGA8, CBS, SPRY3, PER2, RET, PEF1, UQCC5, BBLN, TONSL, TBC1D13, ZNF124, GIPC3, MYH14, MAFG, SAMD3, ZNF367, UTP23, SLITRK5, SPTLC1, LOC102724159, SP9, IGFBP4, FGF17, TOMM40, CCDC9, GPX3, KLF12, GSTM2, COMMD6, FBXW2, ZNF579, DNAAF3, RBM26, STEAP1B, AQP7B, METTL24, TCEAL9, NINJ2, TEDC2, SS18L1, SYNE1, CAV3, CTNND2, EIF3I, RIN2, SNX5, ADCYAP1R1, APEX2, ABCG8, GINS4, LRRC39, PCDH19, CD70, TNFRSF12A, KCNJ6, RPL12, DYNC2I2, PLAGL1, STIP1, TSC22D3, STK25, COMMD9, PTOV1, IL1RAPL2, GINS2, CPS1, GHRHR, CCDC170, KCNC1, SMARCB1, HCCS, ARL4C, RCBTB2, SPOCK3, DRC3, IQSEC3, ESRRG, ACSS3, RAPSN, TRADD, PYCR1, SNX32, ABCA1, RUNX1T1, ZNF503, EFCAB12, RAB40AL, PHKG2, PI15, SYNDIG1, NLRP14, UCHL3, INAFM1, DOK5, EN2, PAM16, KCTD5, H2BC17, C22orf23, ATXN1L, CCDC86, DNAAF11, PARVB, NAGPA, CTXND1, CDC14B, EHD2, TMEM200A, RIMBP2, SLC68A1, SERPINF1, ZIC5, SLC38A7, OBI1, ISOC2, RIPK2, MAP1A, SLC5A11, ZNF22, CFAP77, ZNF24, PUS3, YARS1, THOC3, SLC7A5, SRSF4, C1orf185, GPC1, NKAIN1, SOD2, RABEP2, ODAD3, FOLH1, IRF3, SLC52A2, GPR180, POLR3F, CTSF, PACRG, PANX2, SNAI2, CRY1, TFB2M, RIPK1, IQCC, HNF4G
